Gene lists read by software from the paper's tables and supplementary files (Rummagene). Names were converted to human gene symbols, whatever the organism studied; row order is not kept.

Genes (2052): CDC37L1, ZBTB14, APOBEC3B, COX15, ZNF804B, PDK2, CLPP, HMGN1, STT3A, ENTREP3, EPPIN, COX6B2, MYPOP, FGFR2, CSRP2, ASCL2, RLBP1, KRTAP27-1, ZNF766, COPG1, SKIC8, GAS1, LRRN4, SPINT2, PSMG3, TNK2, MECR, ZNF585A, TIMP1, PRKAG1, TMEM89, CDC42EP3, TMEM106A, RNF187, KBTBD11, PALD1, COX6A1, BARX1, OSTF1, MIA, C17orf107, SPATA31H1, IFT20, AFF2, RGS22, NAA40, FAM222B, C1orf141, C15orf40, PARL, PITPNM1, RPL12, PCSK1N, ATP1B2, MLXIPL, SNURF, HAPLN1, ALDH6A1, C1QL2, RASGRP3, DRC4, MBOAT2, RNF126, C1QTNF8, SSBP2, DKK3, CSNK1G3, MYEOV, GAS7, WNT7A, BOLA1, PRSS23, RXRA, NKAPL, TOMM7, DYNLRB1, EMC6, VRK3, NAAA, LDLRAD3, COL2A1, EXOC3L2, SERPINB13, DNAI4, KLHL27, PPP1R3C, RPS2, SUPT20HL2, FANCF, SNU13, DRC11, MAGED2, QSOX1, FSTL4, SND1, RPS24, ZNF107, DPPA3, DENND3, CAV2, ZNF680, DUSP2, MUC2, TPI1, HERPUD1, MYLK, PLEKHH3, CDC42, SAMD9, DMWD, GTF2H5, DNASE2, FYB2, LYPD8, VAMP5, SLC4A3, UNC5B, KIAA1549, CA9, ZC4H2, ABHD17A, FASTK, MOGS, SIAH2, TMED8, RPS16, CYTH1, LAMP3, C14orf132, ARID5A, SSTR5, RPS10, PFDN5, MARCKS, POLR2I, ATP5F1E, SUGT1, GMPPA, PRR7, PGM3, PDLIM7, AFAP1L1, DTX3, TMEM68, PHF21B, POP7, UQCRQ, RPL10A, IL16, MYL12A, KIF21B, FIBP, HEMK2, FGF12, COQ2, BAALC, H2AC12, NOS2, HMGA1, SWI5, COL23A1, USP51, ICAM2, RELL2, CLCN2, POLR2G, PSMA8, PODNL1, PUSL1, SERF2, HMX3, RIN1, ANKRD45, RAET1G, HOXA7, APOH, TRIM50, THOC7, MSMP, PPP1R14C, VPS37D, CDCP1, TYW5, COL4A1, OR1E1, XAGE1B, ZFP90, TMEM258, TBC1D26, NR1D1, CIRSR, ABCB11, PDZD2, TIPIN, SERPINE1, CAVIN3, CFAP90, PDE3A, MSANTD1, SLC25A23, COL27A1, RPS29, CSNK2B, CCNO, CLMN, APOBEC3A_B, EIF4EBP1, BARHL2, SPCS1, ZC3H12C, C3orf70, TOMM6, KLRD1, AACS, GPSM1, TLCD4, C1orf226, SORBS2, CSNK1G2, S100A2, RPL26L1, MID2, TRIM10, HBZ, FOXA3, CNOT9, LSM10, KCNT2, MED19, HEBP1, GUSB, MAP10, TMC6, NME4, UBTD1, GNB2, POMC, SLC4A11, UBAC2, ARSF, NAPRT, TMED10, ZNHIT2, SDR9C7, RPH3AL, BMP2, GEMIN7, PPARD, NKX6-2, RPS27A, TMSB15B, FPGT-TNNI3K, NAA38, VEGFC, MIDN, TSPAN6, ZNF431, APBB1, ETFB, TMEM62, SEBOX, SEC23B, H2AC18, KDM6B, LACTB2, ZNHIT3, ZNF737, RNF181, KRT15, DSG2, ELOVL1, RASL11A, TRAPPC4, CYP24A1, ANKK1, KRTAP5-4, MRPL20, UCHL3, TGM2, PEX2, DLGAP2, RPL35, CHST3, FBXW11, SIRAL2, GABBR1, TMEM82, GRAMD4, TNFRSF4, LIPJ, C1QL1, NDUFAF5, SCNN1B, PYGL, MARK4, YAE1, POLR2L, EIF3C, CSGALNACT1, SYT4, PTPN6, C1QL3, FZD2, RPS12, SMS, ZFAND3, RHD, S100A13, TAGLN2, CFHR3, ZFYVE27, ANKZF1, STRA6, UBE2E3, PXN, TP53I13, PYROXD1, SLC35E1, STPG1, ARCN1, KCTD16, SUSD4, ZNF648, PHLDA1, GALNT18, NDUFC1, ALDH1L2, APOL4, CCDC8, BAIAP2L1, IGSF11, KIAA1755, TUT1, SF3B5, INPP5A, POLB, BFSP1, C1orf146, UPB1, DCSTAMP, ARFGEF3, CFAP57, SMIM14, BBIP1, AGPAT5, B4GALT7, PCDHA5, SMAGP, GPRASP1, ACBD3, ITIH6, INSC, NPAP1, ERH, GRK2, DEMA1, LRRC38, TP53INP2, IL19, BCAT1, SRPK1, RPL15, COG6, CNGA1, DSP, PHGDH, CRLF1, SLCO1C1, PPM1J, CD3E, CYB5R2, POMZP3, GDI1, MRPL2, RRAS, RARRES1, SSR2, AWAT1, EFR3B, TAMM41, ZNF587, MESD, RPS27, ABCG4, CREB3L2, ERCC2, FBLN7, IFT46, KIF25, PSD4, IL17RE, ANXA2R, RBPMS2, S1PR1, JAML, SYP, TIAM2, CCR2, POLR1H, PYGB, CDK10, ZNRD2, MTHFS, UNG, ETV7, STAU2, CDH3, ERGIC1, MARK3, ZNF593, KRTAP5-7, IGFBP3, RPS9, MFAP3L, C12orf57, SLC2A9, APIP, NDUFB8, CEP135, PTRH1, FMNL3, PAPSS1, TPCN2, VN1R2, CCDC182, MSMO1, CLDN20, ELOB, PPM1K, SCIMP, EHD2, TUSC3, PLAAT5, ELOVL6, ST6GALNAC6, CLMP, IGFALS, TPRKB, INMT, FRY, PYY, TAF15, NDUFAB1, NKX3-2, APEX2, POFUT2, CNR2, NPAS1, MED8, FURIN, HIBADH, IL27RA, DIP2C, TMEM147, DPEP1, SRGAP2, THEM5, ZBTB16, ATP5MJ, ZFP36L2, TNFSF18, LSAMP, C17orf100, RPL28, COX14, SCAMP3, ENG, EGLN1, SNRPN, ITGB5, CMIP, BMP10, POU4F2, MCTS2, MYL10, CCN6, RPL13, MELTF, NMRAL1, THAP3, SLC9A7, MCPH1, CLEC18A, ATP6V1F, H2AZ1, OGFR, FXYD2, PHOX2A, NFKBIE, SFT2D1, CIMAP2, UBALD1, PREB, PHPT1, LPAR4, PPP1R18, AURKAIP1, SAMD11, IFNA8, GZMB, SACK1B, DLL4, CHPF, TMEM158, IGSF21, NKX6-1, GAS2L1, STMP1, GOT1, C1QL4, KCNC3, ATP6V0A4, C11orf24, CACNA2D3, SLC22A23, CDHR2, CLCN4, EIF1B, EEF1G, CLDN3, MAD2L2, PLAAT3, KPNA7, C11orf21, RASL10A, C1QTNF4, H2BC12, C19orf38, C2CD4D, CST4, ACP3, CARD9, ATP5PD, KANK1, PDIA6, TGFBR3L, ALOX12B, GP1BB, METTL23, PDLIM4, OXNAD1, PCK2, PBX2, NACC2, C11orf71, PLXNA3, SCGB3A2, EDF1, TTC22, FAM229B, PMM1, CDON, CEP85, SYTL3, RPS5, CD63, NOPCHAP1, SLC9D1, MRPL17, ALKAL2, SPNS3, OR4B1, BLACAT1, SPINT1, SELENOW, CSPG4, ETV5, C19orf25, SDHAF4, SESN2, ZNF93, COX7A2L, KCNAB3, FAM174B, IKZF2, SLC34A2, SH3BP1, CNKSR3, CCN4, RPL3, RPS7, SCRN1, PPCS, EOMES, RMI1, MOV10, PTPRE, ROBO3, ASB16, MIX23, SCD, STAC2, GUCY2D, COL9A1, RPS21, TPP1, TFCP2L1, VASN, LRRC8C, TAPBP, ASPSCR1, IFITM10, MED18, DAPK1, STXBP1, B3GNT7, ELAC1, KIF12, TSPAN11, GUCA1B, FUNDC1, MYO6, UQCR10, SHISAL2A, SRGAP2C, FANCD2OS, GFOD1, SPEF1, ZNF280B, UNC5C, CFAP20DC, MAPRE3, OR2F2, CEP120, TBC1D7, ACAA1, KISS1R, FASTKD3, RASA3, PDXDC1, SERPINA3, RTKN, ELP2, NGF, RPL7A, TNP1, RAB3A, FHOD3, RPLP2, CAPZB, PNPLA4, GALNT7, BBS12, PFKFB1, CORO6, ZNF385D, KIF26B, SLC1A1, MAN2A2, CCN2, MCOLN2, BRK1, CCL7, PGM2, MSRB1, B4GALT4, SRPX2, EPN2, SNAP47, TMC2, HOXA10, ARMCX5, OSBPL9, ATF7IP2, MRGBP, COL11A1, ZNF414, XPNPEP1, TMEM163, TMED9, SCART1, IGFBP7, MS4A15, PLXNB2, GPN3, CREB3L4, MOXD1, DEXI, ZBTB22, H3-3A, VGLL1, HIPK2, GPR3, ADORA2B, FBXO22, SLC50A1, NDUFV2, DNAJC25-GNG10, CTDSPL, SEC61G, PEX39, PLCD1, LGR4, TRAF3IP2, NUMB, RPL19, PACSIN2, MMGT1, KRT10, ADRB2, COCH, SDHAF1, EHD3, SCARB1, SLC16A13, SPCS3, MAGEF1, GMPR, BCAS4, OPLAH, DUXA, ERICH3, TNFRSF21, ITGB8, BACC1, HCFC1R1, EPYC, ACTG1, RPS6KA3, ZBBX, UGCG, AMY1A, SPOCK1, ENTPD7, PRAF2, ARFGAP1, VPS25, ANG, TFPI2, NFXL1, RNF141, XAGE5, NHERF2, PTPN4, PRR23D2, TMEM190, CDK2, NLRP10, ZSCAN18, NHERF1, PTK2, ATP6V1G2, BTD, LEP, NPPB, ANKRD46, PHACTR3, RPL22L1, ITGB7, TOPAZ1, APOC3, MRPL54, LMBRD1, SLC25A1, BRICD5, GOLGA6L10, RPL23, NLRP6, KRT18, CD300E, IFT70A, COL19A1, FBXO27, SCYL1, SHISA9, IFNA10, OR2T6, ACLY, DNAJC30, PIGF, MMACHC, HR, CMTM7, LRWD1, EIF2S2, ORMDL3, COX5A, PHF19, SGIP1, SEC23A, EVA1B, PRKCA, CD9, TMCC1, NAB2, SPACA5, ARSA, RPS13, PSG6, DUSP9, FGFRL1, ZNF397, COMP, AIRE, OR2D3, TMEM98, UBXN6, MOGAT1, GPR27, ISG20, CXCL17, RHOD, GRP, NMUR1, RTL1, MICALL2, GSG1, GABARAP, SPATA31F1, ZNF597, DCXR, RPUSD3, ELF5, BCAP31, RNASEK, PHKA2, RPS6KB2, RD3L, POLR3K, RABAC1, RAD51B, LSM6, PDIA5, STARD10, FZR1, INHA, PRDX4, TXN2, NACA, PIWIL2, BBS10, MSLN, IQCJ, MAGEE1, PATZ1, SEC14L2, PSME2, ALX1, PYM1, RNF212B, THRB, DNAI3, TMEM117, CDCA4, CD59, SLC25A4, NIBAN2, ARID5B, ADAP1, CEP63, TRIQK, GPC6, KRABD1, AK1, PARP16, MT1B, CCDC80, TMF1, LHX3, RFC2, HEPH, GPR39, CMTR1, BAHCC1, GFPT1, SMIM2, COMMD3, JAKMIP1, RTCB, UQCR11, NSD3, TWSG1, NCMAP, YEATS2, ENTPD6, AGMAT, ARHGEF1, C6orf52, UQCRH, PAIP2, DDX53, GARIN1B, C16orf46, TWF1, NRF1, CTNND2, PDE10A, ZNF486, STC2, RAB40B, MTA3, EIF4EBP2, MRPL39, PTPN18, TBCB, IFFO2, TMEM101, POTEE, MINPP1, SYT8, ZNF132, PGR, SUMO1, LTA4H, CTH, PRMT1, CAPN14, GPR108, EXTL1, LYPLA2, RPS15, ZFP69B, GCAT, KSR1, TAAR8, PDE2A, NDUFB4, SUCO, ZNF213, CXorf49, PCDH10, SCGB1D4, LIF, FHIP1A, TCF24, CHADL, PPM1H, F8, FICD, IL10, NAT2, ECRG4, LRP4, MBD6, NR2F6, FAM78B, TMEM41B, MTFMT, CYP27A1, RPS3A, WNT16, CGB1, PLA2G2C, CACNA2D4, COPZ1, RUNDC3B, RIPPLY1, COX6B1, SELENOM, RPS26, NELFA, NR5A1, TMEM198, NDUFS8, RFLNA, ZBTB10, SLC45A1, ATP5MG, TMEM121, H2BC21, PPIB, RNF166, ELAPOR1, GPR119, RPL9, GNG10, ACTB, KRTAP5-11, FNDC3B, HSD17B1, PTCH1, PRSS54, HMGCL, RPSA2, SNX7, ZNF454, EMILIN1, LAMTOR4, PSAT1, NUDT12, INSYN2B, CHCHD5, ZNF816-ZNF321P, CHST11, CHCHD2, RIOX1, ZKSCAN1, KLK9, ABCC11, C20orf204, CRHR1, MED7, GALNT15, GRAMD2A, NPW, SCAND1, GH1, TNFRSF18, SAXO4, ARHGEF5, ISCA2, GPR19, RYK, FUT5, CST1, TCEAL2, TRPM8, CX3CL1, PRH1, RPL32, IMPDH2, FAM89A, CBY1, SH3TC2, ARHGEF35, MSRA, MED30, MYCBP, C8orf34, CA6, KCNK4, NXNL1, NAALADL1, NAPG, SLC31A1, RNF223, P3H1, SIX5, LURAP1, ALG13, CDRT4, IER2, REEP4, ARFGAP3, UBA52, ARHGEF40, ZNF703, UMAD1, LRFN2, FMOD, TOMM20, PICK1, GOLGA8R, CORO1B, HAS3, NTAQ1, CAPS, GALNT13, F11, ZBED5, DPY30, LRRC56, CT45A2, PDP2, EDA, HCAR1, NAV1, IFI6, SLC17A3, INAVA, B3GAT2, LRRC8D, EEF1D, RCVRN, ARFIP2, GPR50, PYCR1, MNT, FAIM2, OR11H4, INPP5F, FADD, SMUG1, BIRC7, VDR, HEXA, UBL5, TPT1, SORD, TBC1D1, MAGED1, DPM3, PRDX6, LHFPL4, PAGE2B, LDLRAD2, LPAR6, BLID, ZMYND8, UXS1, USH1G, MAP3K5, POTEJ, DDT, SH2D1B, C16orf78, GNAI2, FOXN1, GPR180, RPS6, MAPK12, ZNF845, PEX16, KCNH5, WWP2, SFXN1, TIGD6, SPSB4, ST6GALNAC4, KLHL3, SCARF2, SLC14A1, KIAA1671, ULBP2, COX11, VSTM5, INPP5J, CCNA1, CHST1, LGALS1, PFDN2, ZNF18, KAT8, TMC1, MRPL57, TIMM17B, MYADML2, TMEM53, SSH3, SLC20A1, TUBG2, PLCXD1, RARG, BATF2, DLG3, OAZ1, DENND2D, CCNI, SH3BP5L, TEF, SRRD, LMO1, XAGE1A, FAM117B, ANTKMT, LENG8, ARHGEF2, PLCB4, DCT, TBC1D8B, GALT, ZNF483, GCSH, HPCAL4, EDIL3, PHOSPHO2-KLHL23, RPL41, ARL4A, RPGR, ZBTB46, GOLT1B, MLPH, REEP3, ZYX, LRRC73, ASNS, ACSM1, TRPC5, CFAP47, TECR, GNG5, GTF3C1, OGFOD2, RILP, CPTP, WBP2, SULT1C4, MOGAT2, FABP7, SYNE4, MLYCD, ANKH, MRPL16, MRPL52, MMP24OS, GOLGA5, ADIRF, MRPL10, CFH, VMO1, TTF1, PTPN3, ITPR3, CLXN, CLDN12, KCNJ18, GRIK4, YBEY, SLC25A6, TNFSF15, GIN1, POLR2J3, STARD8, MDP1, MDFI, GSTO2, XBP1, CFAP221, ZAR1L, CD81, ORMDL2, SEC13, GLB1L3, PTPRH, ARPC3, THEM6, CNEP1R1, FAM169A, TEP1, VENTX, KNOP1, F3, TNFRSF12A, RHNO1, KHDC1, NEBL, DUSP8, VPS26B, SFMBT2, ADCYAP1R1, GGT7, CYP3A7-CYP3A51P, CCDC124, SUPT3H, ADAM32, LCTL, NEO1, PSMG4, JAG1, SLC7A4, ISOC2, ACTN1, PLOD1, ALG9, INSIG1, RPL22, PLGLB2, FAM90A1, KDM1A, PIP4K2C, IRF2BPL, TPGS1, MICA, RAB8B, ADORA1, KLHL12, CCL13, FAM168A, COL16A1, PDE4A, RPS18, MCTS1, EIF1, IFIT1, FERMT1, NDUFB10, DNAJC22, POU3F3, NXPH4, KRTDAP, GOLGA8N, NMBR, VHL, SEMA4D, DNAJC6, C1orf74, PLPP2, RIIAD1, GALE, VAV2, TMEM154, TSC22D1, NABP2, FAXDC2, UQCRFS1, GTPBP10, NUP37, PRDX5, CCNJL, BIN1, SCAMP5, PABPC1L2B, RUMY3, NOP9, P4HB, MLNR, CRACDL, CKLF-CMTM1, COA3, EFHC2, ZNF385C, ATOX1, PDIA4, ENGASE, DCAF15, USP6NL, ADAMTS4, CCDC160, ELOF1, MRPL41, CHRDL2, FARP1, MT1F, SYTL4, ZC3H8, RPL27, HIP1R, RPL8, ZNF385B, UBE2S, NLGN3, BHLHA15, NIPAL1, BANK1, MMS19, CPPED1, SCRN2, ZMYM3, TNFRSF11B, CLTRN, MPZL2, RPL18, LENG1, PRRC1, COL11A2, PDCD4, NDUFC2-KCTD14, SRP54, TCAIM, MAD2L1BP, USH1C, CDC42SE1, SLX4IP, CNMD, WFDC2, MPL, ADCY4, HLA-DOA, ABHD14A-ACY1, PRR13, CXorf49B, SLC39A7, H2BC5, TRPV4, RASL12, PDE8A, BNIP1, PPP1R1B, ITGA6, SLC7A3, KCNMB3, ANO7, SOX9, SIRT5, PLA2G4D, COXFA4L2, ABCB9, MT1E, ULBP1, HAL, SYNPO, HMX1, IKZF3, ZNF334, MT1G, PTPN1, STK16, ZNF883, SLC39A14, PTGR2, STRADA, MPZL3, PYCR2, MAST4, NDUFAF1, KLF6, ENOX1, TRAPPC2L, POTEF, PPA2, BAX, FAM163A, LY75-CD302, ATG4B, KRT14, ALLC, TMEM42, ELK1, MAGIX, COXFA4, TUBB, CAPN8, HOMER3, FCGR2B, AHCY, RPS8, TMEM134, SFRP5, B4GALT3, MANSC4, RAB39B, COL9A3, SNRPD2, TRPM5, S100P, CIAO2A, DIXDC1, SRF, POM121L2, MRPL28, ELMO3, DHRS4, CTU2, HAVCR2, SLC35D4, OGA, MYDGF, DAB2IP, RASIP1, TCFL5, CCRL2, SPATA46, DLG1, CHI3L2, ZNF675, ERF, CPE, PCTP, RAB34, SUMF2, TM2D3, MCOLN3, IGDCC4, RFXANK, ZFTRAF1, PLPP6, TIPARP, GPR87, STX1A, MATN4, RTN4IP1, MRPS31, TGFA, TRIB1, SNORC, RPS15A, RPS19, AKIRIN1, TMEM212, LGALS9C, C5orf15, EPN1, SPINT4, ZBTB48, BAD, SIVA1, LIPF, CCND1, TGDS, FIBCD1, PIH1D1, MMP19, LMAN1, COL9A2, TMEM120A, MT1H, LEMD1, B9D1, PDE4DIP, GMCL2, CAPN1, TMEM129, ATP5F1D, SNRPC, ADSS2, GRK1, NTPCR, SEMA6D, RPL35A, RPL14, TFB1M, ZNF814, TMPRSS13, PDHB, TM4SF1, VASP, C12orf43, DYRK4, RIPK4, IPCEF1, IGF2BP2, FRMD8, CHTF8, BCL10, SLC27A1, C5orf22, ANKRD13D, RIMBP2, ECHDC3, SCIN, RHOH, NIPSNAP3B, C9orf50, ZDHHC4, IFTAP, MRPS18A, TNS3, CINP, FXYD6, GP6, COMTD1, SOD3, LAMTOR2, COMMD6, ROMO1, SPRY2, GAA, COX18, MICOS13, ZNF701, SMIM21, TCEAL3, NFKB2, SMIM29, MRPL37, HSD17B11, NEU3, DUSP11, FZD9, SHANK1, RPS28, YIF1A, SHISAL2B, PROC, RHOC, PJA1, METTL22, TCTN1, NARF, BCL2L11, RDH8, SNRNP25, RFFL, CELSR1, MED12L, TAGLN3, APEH, MYO5C, CEP15, VPS37B, SMAP1, MAGOHB, SCUBE3, HAGHL, PAX1, MRPL55, PACSIN3, ZFPL1, NAE1, ZNF687, DDX3Y, FKBP14, GOLGA2, NT5DC1, SPATA31A1, CIB4, AEN, RPL37A, ZCCHC9, PTPA, FRZB, RPS11, ACSM4, RPS25, RAB11FIP4, TMPRSS6, CIAO2B, APH1B, ZC3HAV1L, UQCC2, MIIP, KLHDC1, NOL4L, EFCAB13, C19orf53, SEC61B, ACAN, FOXA2, ZNF16, SLC17A9, PTPRU, CAT, GPRASP2, WDR25, SLC43A1, CCER1, PSPH, STAP1, EPHB4, LCMT1, LSM2, NUDT3, SPMIP10, OR10A2, LRRTM1, TPM2, TAF12, BOLA3, FITM2, SETD5, IRF4, MYO9B, ARMC1, PIGS, DCC, NR6A1, DUSP23, TIMM9, SNRPA, PTMA, TOX2, RPL17, AADACL4, TCEAL6, FUZ, RPN1, SLC1A5, IL37, SEC24D, INSL6, LITAF, ZNF385A, TMEM209, KLHL22, VCX2, DLK1, CFAP77, PRXL2B, BBX, GALNT5, CST2, MVD, BMP6, SLC25A29, SLC67A1, SNRPG, PNCK, CDC42EP5, TMEM160, MYL6, STN1, ASCL3, ADTRP, MALSU1, TMX4, ZNF69, PLCG2, AGPAT4, CTSF, SP100, LRIT2, SMPD1, XYLT1, CBX7, ATP23, MEIG1, GPC1, IER3IP1, OR13C3, FUT8, PCBP3, MORN4, PTER, ATOH8, MSI2, EVX2, RPLP1, CAB39, RPL37, ARL13A, CBR3, G6PC1, SEZ6L, DRAP1, OXLD1, CEACAM5, SMIM5, LCE5A, MATN3, KCNK2, ATP2B1, FBXO46, CPT2, ZNF729, SVOPL, FSD1L, RPN2, MRAP2, LRRC25, MRPL34, ISYNA1, RTRAF, SIL1, NHLRC1, C1QTNF12, IFI27L1, OR2A7, OSTC, EGR3, RPP25L, TRPC6, TAF10, PAX8, CCDC122, SNCG, SCN1B, KYAT3, DNAAF10, NID2, SCNN1A, RPL39L, IQSEC1, H2AC19, HAX1, SYVN1, UCMA, BEX3, BPNT1, KLK10, SLC49A3, SH3TC1, MTUS1, SSBP3, PKN1, DLX2, CBS, NDUFA11, SNTB1, COX8A, TCF7, TRAM2, SLC5A9, EMSY, ZCCHC24, PCBP2, TMEM8B, TEX44, PTK7, GGA2, FSCN2, ZNF618, RCAN3, USP17L7, CCDC74B, ACMSD, SMIM15, ZNF837, ARHGEF19, NPTN, RAB38, CCL18, MYO5B, RPL23A, DIAPH2, ADGRE2, BOLA2B, RPS20, CMC1, TBC1D19, CNPY2, PIM3, LRP2, RALBP1, SH2D4A, MORN5, SERPINA5, KIAA1958, ZNF440, KLF15, B3GNT9, FREM3, SIRPG, ABCC3, LGALS3BP, KCNMA1, PRSS33, CFAP53, EMD, MAP2K6, CBLL2, BOD1L2, ARHGAP22, FADS2, PEX7, DYNLT2, AMBP, DDAH1, SEPSECS, SNAP23, PAPSS2, NDUFB5, HSBP1L1, CDAN1, DHRS7C, TMEM9, NDUFB3, IL17RC, CYP19A1, CCNB1IP1, MAGEH1, RPL18A, DGUOK, DDI2, HTR1B, SNAI2, MRPS16, RNASEH2C, SERP1, DMKN, ARHGEF16, MAP2K1, CFAP144, SLC25A5, PITPNC1, GDAP1L1, TSPAN3, IRAK2, FIS1, C4A, RCN1, PCGF1, AKR7A2, ZBED8, HAO1, TCP11, SLC39A3, TTC36, UQCRC1, LGALS3, SLC39A4, SEC22B, SLC22A17, EVA1A, ZFP62, STARD4, KCNS1, SEC14L6, ERCC1, IRF3, TOMM34, CCDC180, ADISSP, LTA, DYNLL1, ZNF865, FAAP20, C1orf122, CSH2, B3GAT1, WFDC3, ORAI1, RPL30, CPXM1, STK10, HDAC5, IL33R, BHLHE40, UQCC4, POMK, SLC35B2, IGFBP1, TMEM191B, FOXC1, ACBD7, PAGR1, LYRM9, CALM2, HCN2, KCTD19, PIGL, CIB2, C2orf69, YDJC, FAU, TGFB3, FLVCR2, LPCAT2, SDK2, CARD19, POLR2K, ZACN, BEGAIN, HEATR6, GCM2, MYH14, TSEN15, GSPT2, CD8B, ZNF697, POLR2H, ITM2C, NUDT21, SLC10A5, HOXA5, ERVMER34-1, AKIP1, PLA2G12A, SHLD1, RPL39, NR2F1, APRT, MUS81, PIGT, ZNF518B, OCEL1, LSM7, ATP5MC3, PGAM1, TMA7, LPIN2, CYP17A1, CEP57, LMTK3, FKBP8, NEURL1, HOXB2, KRT19, KRT8, IGDCC3, SPATA31D4, UNC119, FAM76A, MTLN, CFAP141, ATXN1, GPT2, PXYLP1, RPS23, TSPAN10, ALDOC, OR1K1, TDO2, PLPBP, PPP1R13B, RCSD1, CIDEA, CIMAP1C, OVOL2, SCRG1, KTI12, ZFP36L1, TTBK1, OVCH2, HEPHL1, GSTP1, TAS2R4, RAP1GAP, SPMIP2, OTOS, MYO18A, COPE, SLC26A2, MATN1, RPLP0, WDR1, RPL38, CD68, SERP2, ADM2, SCOC, ZNF784, NR0B1, TMEM39A, CETN2, RHOBTB3, TBX5, CACNA1E, KLHL17, SSR3, LRRC59, PROSER3, C4orf51, ZNF70, PEX5, C2orf66, TRPC3, CAPN11, NALF1, CHAC1, TAFA3, PHF21A, SHMT2, PTPMT1, ADAMTS6, KLHDC8B, TMEM223, RAB24, MLF2, SSR4, ATP5MK, HOXD4, PSMB9, BICDL2, MEIS2, LIN7C, SPRY1, CD151, TMEM263, IRF1, BEX5, SF3B6, GCGR, R3HDM4, FOXF2, APBB2, FAM114A1, STAP2, FAM89B, ZG16B, FLYWCH2, ZFPM2, SLC41A1, EEF1AKMT2, ADAMTS7, DAP, SLC38A4, RWDD2B, BTAF1, HAUS4, C11orf87, SPATA19, RAI14, SLC35D2, CKLF, TARS2, APOO, ALKBH5, FHDC1, GRPEL2, AKT3, EGR1, TBKBP1
Column: 41467_2018_5573_MOESM4_ESM.xlsx-DAVID_input-Unnamed_11
Caption: genes uniquely enriched in each cell type, we utilized Weighted Gene Co-Expression Network Analysis (WGCNA)**2**  Supplementary Data 2

Genes (450): SCRIB, PCDH15, MBOAT4, KIF20B, REPS1, TRPV1, PPP1R14B, P3H2, FEN1, DIS3L2, CADPS2, PLA1A, DNHD1, WDR17, TMEM123, NAA16, SNCA, GALR3, B3GNT3, PCID2, GARIN1A, SHISA7, SLC35F3, SLC15A1, SMCO4, MVB12B, RFX2, CXADR, LRP1B, SLC36A3, C1orf94, FHAD1, ZFYVE28, ARTN, FZD3, CENPE, ATP13A5, SLC25A26, OVOL3, SIX6, ZNF491, HOOK2, FIRRM, SPC25, TSHZ3, GPCPD1, IPPK, EFCAB6, AKAP19, CDC42EP1, TP53BP1, CDK8, PLEKHJ1, ANKRD18B, SBSPON, MMS22L, NFE2L3, BSND, RNF224, CCDC73, REEP1, CP, NCOA1, MYL6B, PERM1, VN1R1, ZNF219, HES7, KLKB1, NRM, UNC80, MYLK3, TZMP1, PALM2AKAP2, CENPA, BAMBI, BAAT, GPR156, TFAP2A, ARHGEF7, SLC66A3, MAK, GOLGA8S, AKR1D1, LRBA, GPR61, SPAG6, POU5F1B, NPHP1, ANKRD13A, ZNF773, MPND, TRIM60, MYBPH, ARHGAP29, ZNF217, TRMT9B, BPI, ZNF646, HSD17B6, C19orf18, VIPR1, JMJD7, NLRP2, DCK, NR1I3, PAX3, GABRR3, L3MBTL1, LILRA1, ZNF772, KRTAP5-8, VAMP2, AP3B2, PCDHGC5, ACSBG1, EML5, TRAF6, FAM184B, PARP1, H1-1, POLR3G, PPIF, NPEPPS, PCDHB11, CFAP206, PLCXD2, ATP6V1C2, GPR162, MZT2A, PBK, DTL, DHRSX, SYCP2, CLDN6, ADAM10, FOXS1, PLCB3, CEP128, STIM2, WNT10A, HOXC9, SFTPB, KAT2B, KLB, C11orf42, RNF157, MYO1E, REEP2, SUMO4, POU3F2, DTYMK, RP2, LINGO1, EPHA5, GOLGA8A, RAD54B, WIPI1, ANKRD36B, ISM2, OR12D3, C10orf67, GRAP, LIPC, PGGHG, TNFRSF6B, CDH13, HELLS, MAP1A, MFSD6, EPO, MRM3, CCDC181, MGME1, N4BP2L1, PRR5L, NFKBIA, RGS10, COL4A3, SETSIP, CUL9, TMEM236, SAMD5, SLC25A36, MAP2, ZNF789, NCAPD2, GALNT8, PDLIM2, FCHO1, CORO2A, MYL3, IGSF5, BTBD18, TBX19, WDR76, ZNF821, SLF1, NBPF1, SHOX, GCHFR, MEP1B, NIPAL4, HERC4, CORO1C, COLQ, EGFL8, CCDC13, ITIH5, NOVA1, MYT1L, RAD54L, PRSS22, TMEM177, SPAG5, WDR44, CX3CR1, GEN1, ROPN1, IQGAP3, SKIDA1, ACTN2, NETO1, RNF43, ANKRD16, SCCPDH, ARC, THBS1, GPR88, PKD1L3, FGF17, SMOC2, UGT2A2, UCN, IMMP1L, TMEM52, OR2B6, KCNG1, PLEKHA4, PTK6, SERPIND1, FSD2, ASPM, ZNF852, H4C9, KBTBD3, TECTA, SPARC, PCSK2, RGS13, SLC25A18, SLA2, CRYBA1, PAPPA, TRIM54, TMEM187, ARHGAP12, C12orf76, SAT1, ITGB1BP2, BMP5, QKI, FAM120C, ORC6, VRK1, NRN1L, PM20D2, CEP43, CIT, CPAP, SV2B, TMEM47, DDN, F2RL3, CEP95, PTPRN, GPM6B, TGM4, APCDD1, H2BW2, TRABD2B, PTRHD1, TOP6BL, KIF14, FAM174A, CHRM4, CATSPERD, CDK5RAP2, SRPX, PARPBP, CYP2A7, PTX3, FAM24B, TGFB2, NDRG3, BBOX1, ANKRD9, CCNB2, INCA1, CYB5A, MATCAP1, LANCL2, DMRT1, RFX1, ZNF668, EEF2K, FAM53B, PPM1L, CHD6, TMEM80, TRIM40, SGCG, STAT5B, CYP46A1, PARD6A, EVPL, RGPD1, CLGN, CCDC138, KCNJ14, GNG3, ABHD11, FOXJ1, RBL1, F11R, APOBEC2, RPL10L, SMC2, METTL15, UPK1B, ATAD2, GNAZ, KLK14, HMGB3, CNP, ACRV1, ADPRHL1, DNER, SKA2, NPEPL1, SMIM17, RXFP4, WDR62, NODAL, RPGRIP1, PPIAL4G, ITGA1, ALPP, MAGI3, MROH8, EFNB1, BEND2, B3GALT2, EAF1, IFT122, KBTBD13, PCDHGC4, GHRHR, UNC13B, RBM14-RBM4, NPY5R, NEK6, RAD51AP1, NCSTN, RBM22, OSBPL6, SCD5, SLC5A2, ACSF2, GABRA1, NANOGNB, YJEFN3, SYNGR3, RNASE1, SPEN, TKTL1, GARIN5A, RELL1, CCDC89, CLDN24, RAD18, RFESD, KIF18B, FGL2, ARHGAP11B, REPIN1, JADE1, COPG2, TDRD7, KPNA2, KATNA1, USP49, NCKAP5L, GYS2, ATAD5, CNBD2, RTTN, TRPA1, ZNF580, ARHGAP39, GAS2L3, DHRS1, TFDP2, KLHL10, EFCAB9, TMEM232, ACSM5, APC2, PRSS8, PDE10A, SLC25A44, LMNB2, APOM, ANKRD30B, OSBPL7, ELL3, MACIR, SLC10A1, TTLL7, KMO, MUC12, FAM43A, VEGFA, DACT3, TBC1D28, RACGAP1, CCDC107, PAAF1, NCAPG2, VARS2, SKA3, FABP6, DEPDC1, NTN4, GHDC, ADAMTS13, TMEM196, SVIP, SUSD2, ASB15, SACK1D, CLASP2, CD5, PSTPIP1, H4C3, ZC3H12A, FGGY, KIF18A, CUZD1, RUMY1
Column: 41467_2018_5573_MOESM4_ESM.xlsx-DAVID_input-Unnamed_12
Caption: genes uniquely enriched in each cell type, we utilized Weighted Gene Co-Expression Network Analysis (WGCNA)**2**  Supplementary Data 2

Genes (595): SERPINA3, ARAP1, HRAS, ACAP3, SNORC, CTSD, RALGDS, ADPRS, GPR137, TMEM102, NCMAP, BBC3, SH3BP2, CD79B, HSPB8, ATG2A, COMP, ST6GALNAC4, SLC33A2, MTMR11, BRMS1, UBFD1, LAMB3, FAM89B, PHETA2, CAPS, PLCD3, GCOM1, AEBP1, TIMP4, ABCA7, PLXNB1, TMUB1, UNC45A, ENO3, MEDAG, ATF6B, GPR75-ASB3, FLNB, CDA, PBX4, KCNK6, IKBKE, EHBP1L1, FGF1, CUTA, MXRA7, IZUMO4, TYMP, CERK, PLEKHG4, ANGPTL4, OSBPL5, H6PD, ORAI3, ORAI2, ZNF575, YIF1A, SLC39A13, REM1, TRIM65, SERPINA1, CTDSP1, TUBA4A, FXYD5, C8orf58, RHOD, BTBD19, COMT, DEDD2, RARG, ST3GAL4, TAPBP, DXO, KDM6B, WNT9A, S100A2, C1R, KDELR3, DNAJB5, SLC38A3, GLRX3, SUSD3, NINJ1, CAPN10, CDC42EP1, RASSF1, SCARF2, WDR73, MCRIP1, MT1E, PDGFRB, IFITM10, ACTL10, COL16A1, VWA1, TMEM88, PTPN3, FAM131A, CD2BP2, MDFI, TMEM80, SPTBN4, ATG16L2, CALHM2, CLU, CFAP251, SYNE4, FAAP20, LSS, TREX1, TRAF4, ZFYVE28, NOD2, PRUNE1, AOC2, SLC50A1, C11orf91, FGFRL1, DNAJB2, NQO1, SH3BP5L, GPER1, SF3A1, KIFC3, TMEM185B, BLVRB, COL9A3, HRH1, PHLDA2, INF2, SPRED3, CRACR2B, DHX58, TMBIM1, ARL16, MOB3A, NIBAN2, PPP1R14B, MYZAP, CCDC85B, LDHD, PMEPA1, PKN1, PPM1M, ROR2, FLCN, ISG20, TWF2, NAA38, RPP25, SYNPO, INPP5B, ZNF362, BAD, F13A1, MOB2, GGN, HRCT1, MPDU1, LIMD1, CAPN15, ALOXE3, STAT6, DAPK3, SLC25A22, PLCD1, MNT, BCL2L10, SSH3, GATD3, IGFBP6, GNG3, LOXL1, PDLIM7, CNTFR, WHR1, HSPB6, FAM174C, TBC1D10A, DUSP15, SSNA1, RAB3D, RAPGEF3, EPHA2, WDR90, MNMIP1, SH2D5, GALK1, ANKMY1, VAV2, EVC2, LTB4R, PGAP6, SELENBP1, PSTPIP1, RCE1, NUDT16L1, HR, EIF4EBP3, SERPINE1, TTLL9, RGL3, RAB40C, PLEKHH3, FLNA, HPDL, OST4, PLEKHF1, RILP, RAMP1, LLGL1, FAM222A, EIF3I, HGS, SIK1, TIMP2, MAPKAPK3, RNPEPL1, GMEB2, ISLR, AMT, BCL9L, CWC25, IL17RC, CILP, FXYD1, INPP5A, TRIL, NXNL2, B3GALT4, MTSS2, SEMA7A, HOGA1, THOC6, EPS8L2, GDF5, CDKN2D, SCARB1, PNKD, SOX15, TNS2, GPSM1, PDLIM2, ERCC1, DNAJC5, ACY1, PLAC9, NCOR2, BTBD6, ARHGAP22, TGFB3, CKB, ARHGDIA, SNX33, CTXN1, SOX8, PIEZO1, PWWP2B, SPATA2L, CISH, GSE1, NEU1, PRCD, DOK4, STEAP3, RACK1, ZDHHC18, ATP5F1D, HSD17B8, GPT, ZNF526, BCR, MMP24OS, GPX1, MT2A, TUBA4B, DEPP1, PPP1R18, LYPLA2, NFIC, BATF3, EGR3, ATP6V0C, ADIRF, NPR2, ANAPC2, DELE1, ALS2CL, RIN1, CLTB, SSBP4, TNK2, MAFG, CYRIA, GCHFR, CCPG1, S100A1, FAM43B, PRR7, ACBD4, AAMP, P4HA2, RAB11FIP3, SH3BGRL3, LCN2, CYB5D1, TPPP3, RXRA, UBALD1, CSNK1G2, CHCHD5, TMEM234, RPS6KA1, SSTR5, SMC5, C1QTNF8, CRABP2, PLEC, RAP1GAP, JMJD6, HEXIM2, TNFSF13, BRF1, JDP2, CRYAB, C1RL, LTBP3, NAT14, CACNB1, CLUH, GALNT16, SPAAR, BLOC1S3, HHIPL1, ST3GAL5, TGFBR3L, SSC5D, TBX6, ZMYND8, TTLL3, PCDH1, RORC, C12orf57, LTB4R2, SLC25A45, RASL12, EVC, MRPL23, C16orf86, LOXL3, FES, MTX1, SLC49A3, MEAK7, ADSS1, ZNRD2, MAN2B1, PTPN6, PER1, RNH1, TEF, LOXL4, PRRT2, DBN1, LDB1, RAB11B, FMOD, SMIM19, CCRL2, MYADM, ARHGEF17, FAM180A, LRRC56, SLC35E4, RFX2, POLD4, UBXN6, CARD19, NR2F6, DDAH2, ELAPOR1, FPGS, TMEM256, TBXA2R, SLC43A3, SYVN1, OSBPL7, CCR10, EEF1D, IL16, KCNN3, B3GNT7, LTBR, ATP8B2, FKBPL, MUC1, DYNLT4, HSPG2, SLC41A3, PROSER3, MELTF, CFB, THBS3, MCRIP2, AK1, TCIRG1, WDR81, APOBEC3B, SRXN1, CRIP1, BARX1, LGALS1, UBA52, NSMF, ESRP2, ANKRD13D, FKBP5, PITPNM1, FLII, AGTRAP, VSIR, TMEM200B, GYS1, COL27A1, PPP1R9B, METRN, CREB3L1, MAPK3, MAN1B1, SLC16A5, TIGD5, ANXA11, KATNB1, CSPG4, DDIT3, C11orf68, DEAF1, PCOLCE, NUMBL, CHDH, TMEM150A, CUL7, CD9, SNAPC2, CTTN, DERL3, RNF213, IQCC, KLF15, CAMKK1, DDR1, MATN2, CIDEB, GADD45B, MICALL1, FHOD1, CCDC157, RAET1E, CLSTN1, RABAC1, MXD4, AMPD3, METTL23, REPIN1, SH3TC2, CFAP53, ZMYND19, CHI3L1, SMIM29, IQCN, ZCCHC14, VASN, STAT5A, GPR75, HDDC3, TXNRD2, TNXB, GIT1, HSPB2, ITIH4, CEP170B, GPC1, ST6GALNAC6, KCTD11, SCNN1A, CSRP1, MBD6, RHBDF2, KRI1, RPH3AL, SLC25A10, PLD6, CPT1A, PLEKHN1, ORAI1, BCL7C, ISYNA1, NOL3, ELOVL1, MINDY1, LAG3, ALKBH2, RCOR2, FZR1, PFN1, PRR5, NLRP1, TUBB4B, CRELD1, ZNF580, DMPK, ECM2, LPIN2, FIBP, SNED1, SELENOM, IQSEC1, PRRT1, CD151, PRMT2IP, C1orf35, SLC66A2, ANKRD53, ARAP3, PRSS54, NHERF2, TEDC1, PER2, RTN4RL1, PGLS, ZBTB47, FCHSD1, TLCD2, DNAH1, PIERCE2, PRR29, SORBS3, IL17RB, TTYH3, IRF7, RHOF, CD68, CHMP2A, TPP1, EARS2, ABHD14A, FBRSL1, ENKD1, ABCB6, FABP3, ABHD14B, FTL, COX14, CHAD, MSRB1, BAALC, MYL9, HCFC1R1, CHST1, TRIP6, CFAP276, PHYH, CPXM2, GADD45G, USP39, UBE2M, CIC, HYAL3, TSPAN1, CYGB, SLC20A2, MPG, GAPDH, SH3PXD2B, MIEF2, NQO2, GSTP1, CIDEA, GALNT9, EXTL1, CIRBP, VAMP2, CMIP, OSGIN1, PARP10, CD320, XKR8, COXFA4L2, SMIM5, MRGPRF, HHIPL2, WDR83, GDF10, ABHD14A-ACY1
Column: 41467_2018_5573_MOESM33_ESM.xlsx-Sheet1-Unnamed_1
Caption: Supplementary Data 31

Paper: PMC6128860 (part 6 of 7)
